Paper: PMC10938744
Gene lists read by software from the paper's tables and supplementary files (Rummagene). Names were converted to human gene symbols, whatever the organism studied; row order is not kept.

Column: 40104_2024_994_MOESM3_ESM.docx-0-Gene_name
Genes (32): UCP2, CKB, RHOBTB3, NDUFA6, UCP1, ACADVL, ACAD9, ANXA1, AOX1, NMRK2, ZFAND5, HIF1A, NDUFV1, THRSP, IDH2, PRDM16, EIF4A2, RBP4, LBP, ACO2, BCL2, DIO2, CIDEA, LPL, BAX, ADIPOQ, CHCHD10, GHR, APCDD1, ACSF2, PPARG, PTGES2

Column: 40104_2024_994_MOESM9_ESM.xlsx-Sheet1-Unnamed_1
Genes (446): GJC1, INPP5F, GOT1, FJX1, PRELID2, SLC6A4, IL1R1, CALU, MTFP1, PCDH9, RILPL2, CAMKK1, STK3, STEAP4, MCTP1, GALR3, DNAJC22, DZANK1, CLIC4, EDNRB, TFPT, RAB32, TOGARAM1, CHMP4A, STX7, NDE1, SSPN, SLC25A42, NOS3, CPED1, ZNF672, ADGRL2, STX12, GNAI1, DDX6, AOAH, GINM1, ITGA7, LLGL1, TIMM50, AOX1, KCNH5, MYH6, NEK7, CPNE1, PTGR1, MRPL41, TMTC1, ZFP57, APIP, NDUFV1, GATM, GRAMD1C, GALE, ALDH1L2, OGA, SLC39A10, IQGAP2, ATP1A1, RNF8, ABHD8, CYP26A1, ANXA1, SP3, COQ9, PANK1, TMEM266, OLR1, NR1D2, IMMT, PRXL2A, MRPL54, SLC25A11, FABP3, AUTS2, NET1, HIF1A, GOT2, CYP20A1, VIRMA, LBP, GABBR2, STAP2, COQ6, RMND5A, TMEM132C, CLEC2L, GYG1, RO60, TFPI, FIG4, SLC25A12, YWHAZ, ERO1B, DDX50, ENPP2, CKB, TRPC1, GHR, MPV17L2, CYP4V2, MLYCD, PTGES2, TBL1XR1, ADAM23, ASPH, CRAT, CDV3, IGF1, PDE1A, RBM39, MYNN, MYO19, OSBPL8, SERINC1, MX2, CLINT1, EIF4A2, SFT2D2, SESTD1, KLHDC7A, SPTLC1, SDE2, MSH2, POLR3H, PGAP6, DUSP26, GPT, MMACHC, TTC21B, CNTN1, SLC40A1, CKMT2, PLEKHH2, MTURN, ATP5IF1, PLOD2, EPOP, MRC1, RIMKLA, NR2F6, DNPH1, CYBRD1, PURB, SLC35F2, CAV1, ANKRD44, DPH7, PPM1B, MCAT, GADD45A, ARRDC4, NDUFB7, MYO1B, GSS, USP25, PRADC1, MCRIP2, ZNF239, PARP14, IDO1, RHOBTB3, HGS, CAT, FBXL5, ECHDC1, ANKRD9, PPP5C, HSD17B14, FGL1, SH3D19, MDFI, RDH13, SERINC3, PPIF, COG5, HLA-DRA, CRNKL1, TASOR, NME3, SESN1, PPTC7, ST3GAL6, NDUFA6, RRAS, CARD14, MIDN, CEP152, ATG5, NR3C1, TMEM147, TCF7L2, MARK1, EPC1, UQCRQ, N4BP2L1, SEMA3E, GBE1, COPB2, RAB15, PDE5A, GTF2E1, HMGCS2, UHRF2, ZDHHC17, RB1, RNF169, ATP6V1C1, HLF, GLYAT, RDH12, ACHE, SP4, ABTB2, LRRK2, C1R, CREBRF, GPR137B, CEP120, CLMN, GNAI3, GRPEL1, CRYBG1, THOP1, SEC63, SETBP1, STARD13, THRSP, NAALADL2, MRPL28, RNF38, MCFD2, HOXA5, ACAD11, TUFM, RASA1, TFF2, TXNIP, LMOD1, SPEF2, ADM, COX6B1, GPR183, ANXA3, EPS15, RHBG, ADORA1, PPFIBP1, PREX1, ANKRD52, SEC14L6, ATP2C1, TEKT2, ATP1B1, FNDC3A, OAF, MFSD1, ALAS1, FYB2, CDC7, HOOK3, TRPS1, ITCH, SLC25A24, WASHC4, SLC22A5, DCTPP1, UFL1, SAMTOR, GLCE, TMEM192, ZC3H12C, CLDN4, NIBAN1, DENND4C, SMARCD3, PLA2G2C, FBXO32, ELL2, TBC1D23, NDUFAF8, IGSF3, RBM45, UCP1, ANO6, RCOR2, PDCD4, RUFY3, CFD, DZIP3, PROS1, SPRY1, MFSD11, PGRMC2, CERT1, MRPS27, BCS1L, MITF, FBXL15, ACAT1, C2CD2, PIK3C3, ERMP1, ANK3, TNFAIP6, RND2, SLC4A10, IQSEC1, FERMT3, ADAM10, PCYT1A, USP2, CHCHD4, DDHD1, DOK7, ATF7IP, FAM117B, IFT57, HSD17B4, NBEAL1, C12orf57, ACOT8, SLC25A33, NMRK2, ACVR1C, NPR3, MRPL16, AOPEP, TMEM238, ZC3H7A, NIT1, POT1, METTL17, MRPL12, LIN9, DNAH7, C21orf91, ADRB2, ZNF106, PTPRD, MICOS10, WDR48, RASGEF1B, TMEM79, GPT2, TEX264, MDH2, NHSL3, KIZ, SYNE3, ELF2, SLC46A3, ATP23, TMTC2, FGF2, DNAJB4, MSRB3, ALPK1, CYP2F1, TRMT1L, RNF19A, KCNK3, ATP8A1, DDI2, ATP11B, PEX19, COX7A1, MYO5A, DUSP14, USP46, RBBP5, CHCHD10, IL17RC, RIT1, DYNLT5, KIF2A, FST, MAN1A1, PIGK, CCDC106, PYGM, APCDD1, SNX14, HBP1, IFIH1, PICALM, AEN, PPP1R15B, NAMPT, SLC30A3, ZDHHC13, BCAS4, DIO2, AKAP13, FNIP1, PCF11, SCO2, CEP350, SBF2, ENDOG, ZMYM2, HYCC1, IDH2, BDH1, MAL2, SLC12A6, SDC2, BMP5, SOAT1, FBXO30, TRIM44, DIO1, GOLIM4, PRKAA1, NDUFB4, CDH19, ZBTB10, DPEP3, ADPRH, SNTA1, OGDH, HERC6, SGCB, TRABD2B, TRMU, ARID5B, C6orf136, ACO2, CYC1, RFTN2, FAM170B, HCN2, NCK1, MAT2B, MPEG1, LBR, IMPDH1, NRIP1, CRBN, SLC26A2, ACMSD, GRAMD1B, EPS8, ALPK3, AS3MT, SMG1

Column: 40104_2024_994_MOESM10_ESM.xlsx-Sheet1-Unnamed_1
Genes (8): DPEP2, CTSW, FBXO2, COX7A1, RBP4, FLT3, KCNH5, TTC36
